Paper: PMC10742145
Gene lists read by software from the paper's tables and supplementary files (Rummagene). Names were converted to human gene symbols, whatever the organism studied; row order is not kept.

Column: cells-12-02800.nxml--Passage
Caption: included for Western blot validation experiments of identified proteins from the global proteomics analysis (**Table 1**)  List of cells used in the studyp2p3p4p9p11p12p10
Genes (3): EXOSC10 EXOSC6 EXOSC8
